Paper: PMC5548780
Gene lists read by software from the paper's tables and supplementary files (Rummagene). Names were converted to human gene symbols, whatever the organism studied; row order is not kept.

Column: 41467_2017_319_MOESM4_ESM.xlsx-Healthy-Unnamed_1
Caption: the nuclear subgroups and identified highly correlated gene modules (Fig. 2a, b, Supplementary Data **3**)  Dataset 3
Genes (287): TAF10, FDX1, TMPO, MAN2A1, RNPEPL1, PCOLCE, TM4SF1, EZR, EIF4G2, SEMA6A, PATZ1, SEC24B, GLUL, CD2AP, TULP4, PALLD, ITGAV, CAPRIN1, SNRNP27, KDR, ENO3, ACTB, PPIG, THAP12, CORO1B, IRAK2, KDELR2, RAD23B, SERINC3, RELA, CEMIP2, GAA, TTN, TCAP, ARL6IP1, CD99L2, SSBP3, EIF5B, MICU1, SAFB2, TFB2M, PSMA4, FILIP1, LYAR, EMP2, DDX6, KIFAP3, CLPTM1L, YTHDC1, ENTPD5, CPQ, HMGN5, PLIN5, AIF1, PPARGC1A, COX6A2, ACTR10, GPBP1L1, STARD9, LRRC2, SAP25, ATP8B1, DDX5, TRIM24, SLC6A6, LAMC1, BPTF, SERPINH1, NUDT6, GTF2I, MAF, PHF14, UBXN6, ATP1B3, ASNSD1, PAK1IP1, PNISR, BAIAP2L1, LGALS3BP, DGAT2, PKD2, CRAT, MLYCD, SMURF1, TRIM54, CHKB, CXCL12, METAP1D, SRRM2, COPB1, GPS2, HACL1, MRPS7, CDK17, KCNK3, RBMS3, SWI5, ADSL, EGFL7, IP6K1, COQ7, PIAS3, SURF4, ATP5F1E, LRWD1, FAM114A2, RALA, HSPD1, ATP5PD, CDKN1C, BTNL9, ASB14, SIK3, RNASEK, U2AF2, ATG5, DSG2, CDKN1B, DNAJC10, ESF1, DECR2, SNAPC5, LMO4, MMP2, GLRX3, MLF1, PCDHGA9, DNAJC21, FAF1, ANAPC11, STX4, LPCAT1, CYC1, SNX21, TOGARAM1, GTPBP2, PSMD4, RNF6, DENND2B, TCF3, LZTS2, TLK2, ECE1, USP2, PHACTR2, TNKS2, RBM39, PSMC6, CSE1L, PABPN1, TNNI3, CYB5R3, PHB1, STAB1, UBR4, CALU, SRP68, NIT1, GATA6, AHCYL1, BAG3, RBM42, CDH13, TRIM72, CREG1, DHRS7C, TMEM60, PTPA, CLIP1, MEMO1, JTB, LRRC10, SSNA1, BCKDHB, DBP, MRPS17, KHDRBS3, NHERF2, ACADVL, CMYA5, RNF114, SET, KYAT3, SNX3, YTHDF2, TMEM65, LONP1, ARID4B, IGF1, SLC27A1, ALKBH7, NAA10, SH3BGR, PAPOLA, CANX, AQP7, PSIP1, TIMP3, NUMB, PLPP3, SBF2, ATRX, SMOC2, ADAMTSL4, UPF3B, HCCS, KANK3, METTL25B, MYL2, DENR, SF1, SLC25A39, MGLL, ORC3, AKAP13, AATF, SBNO1, ARHGAP29, FKBP7, JMJD1C, ZCCHC7, RARRES2, PMP22, MTERF4, NUCB1, DAZAP1, EHBP1, TRIP4, SRL, ATXN2, PDXDC1, HERC4, PDE4DIP, PITPNA, SNX6, IL15RA, PHKA1, LRPAP1, EIF3M, RRN3, FGFR1, CTCF, KLF7, DUSP11, RYR2, SMARCA5, ZNF148, PFDN6, SPAG7, UAP1, NIFK, LRRFIP1, CFL1, DMPK, MVP, SRRM1, VDAC3, ART3, OGA, BCLAF1, TNS1, RETREG2, USP48, SCAMP3, RALGAPA2, STX5, BRD8, BCL2L1, LUC7L3, VDAC1, POLR2E, ARCN1, SFI1, MRPL15, SLC25A36, MTSS1, USP34, ZCRB1, NMT1, MIPEP, PSMC4, MAN1A2, PBXIP1, SYF2, CAVIN1, MAGIX, FOXN3

Column: 41467_2017_319_MOESM4_ESM.xlsx-Disease1-Unnamed_1
Caption: the nuclear subgroups and identified highly correlated gene modules (Fig. 2a, b, Supplementary Data **3**)  Dataset 3
Genes (260): PSAP, SNAPC1, CD36, EIF3B, PALMD, DDT, SDF2, USP4, RPP14, PRKCD, OSBP, SUPT4H1, SNRPD1, MED13L, COP1, PAFAH1B1, SLFN5, FAM120A, TIMM22, OSBPL9, ABHD6, FYTTD1, THBD, NUDT19, ATF4, HAUS8, SUCLG1, CD34, EMP3, TMEM126B, MRPL32, FAM111A, NUMA1, SMURF2, CTSA, CLYBL, ATG4A, EXOSC4, HMGN3, USP16, EAPP, ASAP1, HSPA4L, SARAF, GGPS1, APLP2, SIRT4, NSFL1C, PARVA, RIN2, BCAT2, DPAGT1, SFXN1, LMAN2, UBE2E1, MOAP1, FBLIM1, AGTRAP, YME1L1, JAG1, AMDHD2, RGL2, ELOA, GLG1, HP1BP3, EHD1, P4HA1, RPL12, HPS5, EFTUD2, PAN3, UBE3A, ANXA3, BTBD3, EFR3A, AAMP, FAM32A, CITED2, GIMAP4, CCDC59, MYOM1, TECPR1, CASP2, TCERG1, ARPC5L, NKAP, YARS1, TEK, FEZ2, DYRK1A, GDA, PEX3, PJA2, MAFG, ECSCR, BOLA2, DNAJC30, PSMD8, SNRK, ENAH, MAPK12, ABCB8, PI16, FNDC5, FBXO32, TBC1D4, CRYZL1, ATF2, EIF4A2, AP3D1, RABGAP1, RRM2B, DKC1, ARRDC3, KATNA1, RPL3, ABHD5, TMED5, FCGRT, GLTP, CNOT6L, EMP1, UTRN, EIF2B4, RSRC2, SLC25A17, ATP2C1, PDGFA, MAP3K1, CHMP2B, ZFAND6, PIH1D1, PPARGC1B, JARID2, NFKBIA, NUCB2, MYO1C, MSL2, THRAP3, CLIP4, KPNA1, OAZ2, NR1H2, SLTM, HIBCH, NCK2, CDK4, DNAJC3, TLN1, NPTN, ID1, ERP44, IDE, ABI3, LEPROT, OGN, NOMO1, RCAN2, ANKHD1, PLA2G12A, SSB, CHD4, MSI2, STK39, HDGF, ZFYVE21, SNTA1, IL6ST, ACAD11, SLC66A2, TRIM7, ACIN1, MRPS31, CSNK1G2, EIF3D, PPP2R5C, FGFR1OP2, MRPL19, MTDH, DMXL1, TFRC, ARMC1, MKKS, ERGIC3, DLG1, OCIAD1, CDKAL1, GPM6B, AURKAIP1, PEX19, TMEM50B, HIF1A, PTEN, RB1CC1, NUDCD2, MYL1, LTBP4, SMARCC1, PHKB, GPX8, DDAH2, CCN2, EIF2S2, LUZP1, DYNLRB1, PCMTD2, PRPF40A, FILIP1L, HMGB1, MYL12B, NAA35, SSRP1, RHOJ, PTP4A1, GOLGA7, COPZ2, COL14A1, HNRNPH2, AGPAT2, PHF7, VPS54, HMGN2, PDAP1, DCAF12, LRRC14B, TTC1, CAND2, ILF3, EMC9, ADGRL2, PPP5C, IRX3, GNAI3, HBEGF, COL6A1, RNF167, CROT, APBB1, PAF1, TCN2, MGRN1, HSDL2, BTG1, LYVE1, PSMD1, BSDC1, CD93, PDCD5, FSD2, NCOA3, RBM5, ATP6V1A, RAB14, LIPA, IVD, JUP, ABCF3, ZNF318, STX7, PI4KA

Column: 41467_2017_319_MOESM4_ESM.xlsx-Disease2-Unnamed_1
Caption: the nuclear subgroups and identified highly correlated gene modules (Fig. 2a, b, Supplementary Data **3**)  Dataset 3
Genes (1385): POSTN, TRA2A, GABARAP, UBE2D3, DYNLL2, UBR2, GALNT1, CNIH1, RHOC, NENF, SLC35F5, ELOB, IFT81, RPS20, SPOP, PHYH, RWDD4, IGBP1, NAP1L4, CLTB, CCN5, CLIC4, RAB1B, UQCRH, RNF10, VWA5A, MRPL18, CHMP3, EEF2, NEDD4, PTGR2, IGF2R, SPCS2, MTCH2, OXCT1, HADHA, CIRBP, NDUFS2, CSF1R, LTBP3, ZCCHC9, LDHB, BNIP3, PFN1, PKIG, GSK3B, RBBP4, RPS5, DST, USP25, SP100, KLF10, LAMB2, TIMP1, NAP1L1, LHFPL6, POP5, MRPS6, TNPO3, COL1A2, NDUFA5, HPRT1, FGF1, STRN3, PRKACA, CLPX, OTUB1, NDUFB6, NOP10, CD300LG, NDUFB2, COPS3, TWF2, SLAIN2, MED21, GCLM, LOXL1, MARCKS, LARP1B, RPL19, GSTM2, CCND2, TPT1, RPS10, SKIC8, MYCT1, CTSL, FEM1A, TUBA1A, ULK4, AMOTL1, RPL38, AP1B1, COPS2, PSMA6, PPP2R3A, NDUFB3, ST3GAL5, GOSR2, MUS81, TSPAN4, TLN2, S100A16, PPP1R3C, API5, TMBIM6, NEDD8, PAK2, EIF3F, MAPRE2, BGN, USE1, TUBB4B, FARS2, TMED2, YWHAH, C1QBP, SEC11C, PKP4, CTNNB1, NPPA, CASQ2, ATP5IF1, ATP6V1E1, IK, MAP2K4, PPIF, MDH2, TPM3, MRPS16, LSM6, UBA3, NCOR1, AMFR, ARPC2, SON, PRDX3, NPPB, ULK1, FAM174A, RAMP2, ZFAND5, COX8A, PTMA, NDE1, MED24, GPX3, TMED3, COPS9, PNRC1, CD81, RAB2B, MPV17, ETS2, U2AF1, GDI2, LSM5, FKBP8, MSN, CAPZB, PSMB6, GNG11, ACTC1, LIMA1, OTUD4, MAP1LC3A, MRPL42, NID1, SLC25A28, VPS36, RHOA, NAA20, RHEB, SPRY2, MAP2K1, SAP30L, NUPR1, GSTA4, SGK1, AMZ2, VEGFB, PLAA, LSM3, SUMO1, IER3IP1, OBSCN, RPL23, MTFR1L, IVNS1ABP, ETF1, SMYD1, C12orf57, AXL, PISD, WNK1, IGFBP5, ESD, DAB2, RPL4, SERF2, CWC15, USP7, PFDN5, CUX1, COX19, ATP6V1D, NDUFB8, LAMTOR5, MRPS12, CUL1, ACAT1, GHITM, HMOX2, LGMN, CLIC5, KIF1B, PYGM, RPS28, ACOX1, TSPAN3, GPBP1, CHRAC1, PTPRA, PDPN, HSPB1, ZRANB2, BOLA3, GNAS, SRSF9, UBL7, COL4A1, CHRM2, CYCS, VIM, AP1S2, CTTN, HSPB8, FXYD5, PKM, PCMT1, CAT, CCT7, IGFBP6, CIBAR1, PRDX2, TMEM126A, FKBP3, PPT1, KMT2E, PSMB1, QDPR, ALYREF, GAS6, POMP, CUL3, TMOD1, MRPL4, CCT4, HSP90AB1, TXN, RPS14, RAN, IARS2, PPP3R1, MRPS28, IGFBP7, CLASP1, ADK, TMEM50A, PGAM2, NSRP1, IGFBP4, CAVIN2, SMIM11, ANTXR2, DMWD, LMO7, IDH2, COXFA4, SAR1B, FAM234A, CFH, LUM, MAPKAP1, SYNPO2L, LDAF1, N4BP2L2, RBP1, DCTN6, IMMP1L, CAMK2D, CILP, TMX2, MATN2, TUSC2, HES1, HEG1, ARPC5, ARHGDIB, NUCKS1, MTUS2, HYCC2, NABP2, ARPP19, SYNJ2BP, RUNX1T1, COPE, SULT1A1, RPL26, AP2M1, NDUFB5, G3BP1, NIPSNAP2, RPL6, RAB10, AGTPBP1, TIMM10, AP3M1, SOX18, PCBP2, CRYAB, BANF1, ARHGEF12, MRPS33, LSM4, ALAS2, FKBP4, UBC, ETFDH, LMOD2, SLC25A12, IFNAR2, PXMP2, CHCHD3, ACTA2, KIF5B, KLHL9, RCAN1, EID1, MKLN1, ANXA2, FLI1, DPM1, TMEM204, VEZF1, TSPO, VPS35, SETD7, EIF3G, C4B, EMC6, POLR2I, MXRA8, SENP6, GMNN, CKMT2, CHID1, UBA1, VDAC2, SLC43A3, PRELID3B, ETFRF1, HSPA5, PSMB10, CAVIN4, POLR2B, GSTM1, RPLP1, PSMB4, NDUFB7, CIAO2B, TSEN34, MED28, HNRNPA0, LSM14A, SNRPA, DDX24, DSTN, APOO, KLF4, UBB, MRFAP1, EML1, CNN3, P4HB, JAM2, PPP1R14B, MCEE, YPEL5, VLDLR, TMA7, RPL35A, PCBP1, CPE, CD74, PQBP1, COX6A1, KIF1C, PDCD6, SAR1A, PSMD6, HIBADH, AFF1, TMEM147, FBXW11, NHP2, PTPRB, MTF2, EIF1, SGCA, NTN1, TMOD3, CAST, CALM1, SNX10, ACTR2, TUBA8, IMMT, USP50, PSMB3, CRIP2, ATOX1, FIBIN, VAMP8, PRELP, ACADL, NME1, FYN, RRAD, ANGEL2, DARS1, C1QB, GNAI2, EEF1D, ATP6V1F, NACA, WWTR1, PAM, CALR, AK1, OAT, NFU1, METAP2, SDHD, ZCCHC24, DNAJB12, IDH3B, PSMD3, CRIP1, UBAP2L, GUK1, IFT20, UBE2B, HNRNPR, MCTS1, WDR1, ISCA1, TRAP1, ADPRHL1, PTS, MRPL9, MRPS21, RPS27L, UBL3, NFIB, CCT2, PERP, MAT2B, ALAS1, ATP2A2, PAIP2, SMYD2, ZCCHC17, UQCRFS1, CCDC80, ENO1, GTPBP4, KCTD9, NDUFA10, SMPX, HSPA8, ARFGEF1, STK16, APOBEC2, NDUFAF4, PCP4L1, CSDE1, TOMM40L, DYM, PACSIN3, TPRG1L, CTSH, RFK, KAT2B, COL3A1, COMMD3, CKB, TXNDC9, MRPL55, UQCC1, THBS1, TXNIP, MRPL51, MRPL41, CCNL2, FXYD6, ESYT2, STAU2, RPL36AL, RNASE4, NMRK2, TIMM17B, NDUFS5, PDLIM7, ACTN2, RPL36, GLRX5, CTSZ, GRN, NRP1, FLNB, RAF1, CAMK1, HEXA, POLR3GL, WAPL, PDIA3, TRAPPC6B, BBIP1, SCP2, USP14, UCHL3, VCAM1, TMED10, TEAD1, HNRNPF, SDCBP, RAB28, PTPRG, RPLP0, AKIRIN2, SQSTM1, RPL22L1, ATP5MG, PSMC2, B2M, BECN1, COMMD8, ATXN10, RANBP1, IPO5, SBDS, ACYP2, MRPL28, VPS25, COX5A, TEC, MYADM, EIF4A1, POLE4, MAOB, TRIM8, RPL35, VKORC1, COX7A2L, RPS9, MGAT2, ARF1, GJA1, PLS3, ATP6V1G1, EIF3I, PABPC4, PAICS, RBX1, HNRNPK, ATP5F1D, RMDN1, MAEA, CEBPZ, SNRPE, ALDH1A1, TPD52L2, CAV1, MAGED1, REXO2, DBI, PFKP, MRPL13, PDLIM2, RPS26, EIF4B, CISH, TOMM5, TUBA1B, DLD, AKAP1, PSMD12, ARF4, TXNDC17, NT5C3A, SIRT2, CDC34, CCT3, GM2A, STRADB, FAM162A, PIGQ, RNF11, STX8, IFITM3, PINK1, MAF1, PLN, DRAM2, RBP7, AKAP12, RPS25, BNIP3L, LBH, SCOC, PPP3CA, NPDC1, SPRY1, UBA2, FBXW5, SNRPD2, ANAPC16, NDUFAF3, MBD3, DHDDS, RWDD1, ACTG1, ROMO1, ERH, LMAN1, ANXA1, SH3BGRL, PPA2, GABARAPL1, ID2, EIF5, GOT2, PPP1R11, KIDINS220, PRDX1, EIF3K, CISD1, NDUFA11, IFI27L1, RNF181, ACO2, TMCC3, RILPL1, CDK2AP1, TBCA, DNAJB11, NOP53, WDR37, TOMM6, MMRN2, GABARAPL2, HK2, NEK9, BCKDK, TOP1, DNAJA3, MRPS18A, PSMC3, COL15A1, HSP90AA1, ACAA2, EMCN, PTP4A3, JPT1, CLEC1A, UBXN1, ATP2B1, LAMA2, UBE2A, H3-3B, CHMP2A, SLC25A5, XIRP2, TM9SF3, SRP9, PPP1CB, S100A10, NISCH, NDUFV2, WDR45B, PRELID1, NKIRAS1, OST4, SNU13, MKRN1, MRPL11, TNFRSF12A, LY6E, ANXA5, MRPL33, EIF2A, TIMM17A, MCCC1, FXYD1, RPL34, EEF1B2, AK2, YWHAB, MRPL16, MLEC, CTDSP1, TLNRD1, ZFP36L1, SSBP1, MYL6, SETD3, AKTIP, RAB2A, PTTG1, DAZAP2, EIF1B, CYGB, TRIM28, PCCB, INSR, MICOS10, MORF4L1, RPLP2, GOLPH3, CD200, COL1A1, ECM1, TRAPPC1, ATP5MK, NDUFS3, RAC1, KLHDC2, MICU2, OXNAD1, SLC25A26, STARD7, CENPA, DLAT, CDC37L1, SSR4, ISCU, PABPC1, SLC50A1, CYFIP1, SLC39A1, STARD8, PDHX, HIPK3, ASB2, ITGB5, ARL8B, DEK, CHD6, YWHAZ, POLR1H, RPS15, ADAM10, MBNL1, RBMS1, CTSD, EIF4H, LGALS1, RNH1, DENND5A, LYNX1, ANTKMT, MTCH1, ADIPOR2, RBBP7, AZIN1, ATP6V0E1, VPS28, ZC3H15, DAD1, VBP1, GNB1, PHYHD1, GMFB, ANKRD23, SEC61B, ARL1, NDUFA6, SUDS3, PSME1, DNAJC11, CPEB1, PTGDS, KANK1, MAPKAPK5, EPHX1, UFSP2, CSNK1A1, DYNLL1, EFNB3, IDH3G, RHOQ, TMSB10, EPB41, COPB2, HSPA4, ARPC4, RPS17, GALT, MYBPC3, SRI, HSD17B10, CHPT1, DSP, MACF1, TOB1, KDELR1, CDC42EP3, SERINC1, TSC22D1, RPL32, KDM1A, ATF6, RPS19, HNRNPAB, NAPA, ANP32B, SUCLG2, CCDC141, FKBP1A, ITGB1BP1, DYNC1LI1, HNRNPC, MRPS18C, OSBPL5, MYOZ2, ST13, RAP1B, DNAJA2, HINT3, ANAPC13, PPM1K, BTBD1, KBTBD3, REEP5, TMSB4X, MFGE8, COMT, POLR2M, ITGA7, ATP5PB, RPL7, GRB14, HNRNPA2B1, RNF13, AASDHPPT, FAHD1, VMP1, HNRNPU, SELENOP, RIOK3, HIGD2A, EVA1B, SERP1, NDUFA8, SRGN, COX10, PSMA1, NDUFS4, SELENOM, SMG7, SDHA, FTH1, G0S2, SYPL1, NPC2, NDUFS7, COX16, TUBB, SLF1, FRMD5, CFL2, COPS6, CALD1, MSRA, MRPL52, OPA1, GTF3C2, POPDC2, EGLN1, UROD, GTF3C6, SPRYD4, GNG12, CLU, TRPC4AP, MOSPD1, NEK7, HSP90B1, TACC2, DNM1L, PTTG1IP, MRPL54, BZW2, ALKBH5, SNX12, RPS3, MRPL14, LPGAT1, GORASP2, DMAC2, COMMD6, MRPL30, RNF130, DDOST, UBE2K, TXLNB, SLC25A13, TNFAIP1, CALM3, KARS1, INPP5E, RASA1, SNRPB2, YBX3, DDRGK1, MMADHC, DCN, EMG1, HTATSF1, VTI1B, NDRG2, NAA50, BLOC1S1, SGCG, ADAMTS5, PDHB, GATAD1, IFRD1, PNKD, IL10RB, KTN1, KLF9, KGD4, PTP4A2, PSMD14, MYPN, CTSB, DCUN1D5, SH3BGRL3, PPA1, EHBP1L1, NNT, CAP2, POFUT2, SGCB, PLIN3, NUP88, ADIPOR1, MRPS35, LDB3, HSPA9, NAXE, S100A13, SMPD1, GOT1, GPX4, UQCRC2, FLOT1, SOD2, MRPL34, GTF2H5, CCT5, EMC3, RPS24, C1S, CBX3, CPT2, NDUFS8, ASPH, NDUFS1, TIMM10B, ANKRD12, DNAJC15, NUBPL, CSNK2B, MLLT10, UBE2J2, RPS3A, NEXN, PARP9, SNRPG, TMEM14C, PRDX5, COL6A2, MRPL58, SOD1, CDH5, MTPN, RFLNB, SUB1, DBT, BTF3, NAA25, SLC38A2, SORBS2, ITM2B, TSC22D4, MRPL27, NDUFA7, CTNNA1, LAMP1, S100A6, SSPN, ID3, YPEL3, ANXA7, SUPT5H, PALM2AKAP2, PLAAT1, H2AZ2, CLK1, NDUFB11, TM2D2, NDUFB9, RAB6A, NCK1, ATP5PF, PPP2CA, EIF3E, IFNGR1, PTPN18, SLC25A11, RPS11, PGLS, TIMM13, ITGB1BP2, NPM1, TPM4, CRK, MYZAP, RAB11A, PRPF39, APBB2, HSBP1, MRPL43, HERPUD1, RNF187, UQCR10, SNRPF, ARL3, TPR, SP3, BCAP29, KRCC1, BAG1, HSPB6, CCNG1, OSTC, ARAF, NFAT5, CHMP4B, ANKRD1, HINT1, LAPTM5, HAGH, KRTCAP2, ME3, DPH3, MRPS14, TUBB2A, PSMD7, GSN, SRP19, MEOX1, PDCL3, RPS29, TCEAL9, MYOM2, MRPL20, UBE2J1, FNDC3B, FIP1L1, CYB5R1, CD9, USP13, AKAP9, USP8, RIT1, YWHAQ, ATF1, EIF3H, MTARC2, PCGF5, DAP3, EHD4, ARFRP1, GPC1, COL5A2, LETM1, CHPF, CACYBP, MGST1, PCDH7, DDX1, PLAGL1, HNRNPH1, SREK1, RSL1D1, PDLIM5, MCRIP2, AKR1A1, TRIM47, RPL8, RABAC1, DPYSL2, FBLN2, PBX1, CUL5, ATP5F1A, RRAGC, ARF6, RACK1, RPSA, H3-3A, MGST3, TMTC1, ZRANB1, PRNP, PSMA5, MRPL38, ANXA6, MDH1, XIAP, CDC42, PFKM, MGP, MRPL44, APOE, SLC25A3, RPL21, OPTN, TMEM141, WTAP, CRIPT, VAPA, YWHAE, RPL30, ARHGDIA, BSG, NRAP, CHCHD1, NFIA, EIF5A, TMEM88, MCCC2, XRN2, ZFTRAF1, PF4, MRPS23, EEF1A1, FHL2, PGP, SELENOK, CD63, SVIL, COL4A2, PLEKHO1, CYB5B, COX17, MIF, BRI3, MRPL12, RASSF3, FAU, UBL5, CTBP1, UGP2, GASK1B, MYH7, PCCA, ASB11, ALPK2, LIMS2, TJP1, FIS1, GPX1, ABLIM1, FBLN1, INSIG2, FN1, LMNA, RNF7, RAB12, GYG1, HINT2, FUCA2, NUDT3, TAPBP, BLVRB, CHURC1, CBR4, PRDX6, SDHC, CRLS1, SSR3, ETFA, TTC14, SEC11A, S100A11, SRA1, MAP2K2, ISOC1, CUTA, RBM18, HIKESHI, NCAPH2, AUTS2, FRG1, ASPN, SRSF2, MATR3, FUNDC2, UBE2L3, CLPP, GATM, CCT8, VAMP3, UTP3, SUCLA2, UBQLN2, LMO2, FHL1, SNX9, MIER1, CALM2, GCSH, SYNGR1, SRSF1, ITGB1, TFG, COQ9, NDUFC2, ATG10, FKBP2, PDHA1, GNG5, PUM2, FBXO9, TMEM167A, RPL14, NRIP1, SERPING1, RPS21, GSTM5, TMCO1, RPS15A, SEC62, PRRC2B, SNRPB, SPARCL1, HCFC1R1, SFR1, MFN2, ANP32A, ITFG1, CPOX, SRP14, PRKAR1A, COX7A2, LPL, TPI1, TXNL1, CAPNS1, WBP4, BMP4, TYROBP, MTX2, OGDH, MPC1, ACOT13, PFDN1, THOC7, MFAP5, RPS18, NDUFAB1, ADSS1, ACOT2, COA3, ISCA2, ATP5MC3, SORBS1, RTN4, NINJ1, LDHA, IDH3A, TBC1D20, TMEM134, G6PC3, SPCS1, MPHOSPH8, WASL, TOMM7, PSMB5, SLMAP, MTIF3, ACYP1, SRSF3, MRPS34, PEX13, HNRNPDL, OTUD6B, GSTO1, PRUNE2, QKI, ABHD11, TMEM205, SMTN, MRPS9, TNS2, RPS8, TAGLN2, RGS5, TAX1BP1, CLTA, DNAJB6, EIF3C, HK1, PTPRS, TXNL4A, NRDC, CSRP3, RDX, SAFB, RPS4X, TREX1, MRPS5, SELENOW, RCN1, ELOC, TMEM167B, CST3, RPN1, DECR1, PPP1R14C, LMOD3, HSD17B8, POLDIP2, COL8A1, COX7C, SCHIP1, CETN3, MYL12A, CGRRF1, LYN, PTGES3, PTOV1, TIMM44, PSMB2, PPP3CB, TIMM8B, TPD52, JAK1, RNF170, RHOT1, LAP3, GLT8D1, FGL2, RER1, TBCB, CAPZA2, UBE2R2, PHPT1, SDF4, SEC14L1, CAMTA1, COX20, SERF1A, IFITM2, EWSR1, FCER1G, COPS8, NAMPT, RPL29, SLC44A2

Column: 41467_2017_319_MOESM8_ESM.xlsx-Healthy_1_module-Unnamed_1
Caption: DCM compared to controls (Fig. 3a–f). Gene Ontology analysis for gene modules (Supplementary Data **7**)  Dataset 7
Genes (533): TGOLN2, NDUFS8, ERAP1, YWHAE, CTSC, BMP1, STK3, ZDHHC7, WNK1, CSF3, CPT2, MLIP, TMEM167A, DTX3L, IHO1, CRIM1, ZNF706, NDUFB9, CDK6, MAT2A, STK38, ZNF277, MAMLD1, THEMIS2, SPNS2, NRDE2, CDH5, PAPOLA, MTMR10, SLC38A1, RAD23B, SELENBP1, RBM5, TRAF6, GPALPP1, NUP58, SLC12A7, CNOT7, CCNT2, RNMT, HIBCH, GATA3, TSTD2, TRIP12, CMC2, COMTD1, TRA2B, SMC5, ARHGAP29, SASH1, TCF4, MFN1, EXOC7, UCKL1, POLDIP2, NUMB, MACF1, ATM, TRIM7, MORF4L2, ZNF700, MORC3, SCN5A, EFCAB13, ABITRAM, CCT6A, HNRNPDL, SFMBT2, METTL3, ABLIM3, UBE3D, PFN1, ATP5PD, NIPBL, PPM1K, PPARA, SUCO, UTP11, CAPZA1, CD59, C2orf68, RANBP1, EIF2B5, PDCD7, POR, FNTB, XAF1, ORC6, SIK3, PDHA1, RBM4, CNBP, NFIB, ZNF280C, SRSF6, ACADVL, TNRC6A, TRDN, MSRB3, CEP95, CDK14, MAN2A2, ANAPC16, UHRF2, RCOR1, HECTD1, VPS8, PIK3C2A, NT5DC2, ATP5MG, LAMA3, KHDRBS1, PPTC7, CHURC1-FNTB, NUAK1, LRRC8A, DTWD1, WBP4, ACOX2, KLF9, COQ2, ZFAND4, MBNL1, CAPN2, RPS4Y1, AFDN, IDS, MXI1, PPIC, SLC49A3, PPP1CB, HSD17B4, RNPC3, AASS, CIB1, NFKBIA, RERG, HNRNPF, TARDBP, TPH1, PHACTR2, PARM1, TMEM135, CA4, RPL11, RPF2, TP53BP2, HSPB6, HSD17B13, MCL1, BTG3, CSTA, SEC61A1, CREB5, MEF2C, NIPA2, CBX5, SUCLG1, AP3S1, PMS1, TRA2A, OPTN, UBE3C, TPP1, PPP3CB, ODF2L, EIF3F, MECP2, AEBP2, PAXX, USP13, TMEM167B, PDE3A, CXCL1, ZMYND11, NEBL, VPS52, DDX6, DCBLD2, NLRC5, AMY2B, SYAP1, YKT6, SELENOO, SLC38A10, USP21, FGF12, CCNL1, ZFHX3, PPIG, ATP5F1E, NFE2L2, SYTL2, UQCR11, WDSUB1, COX17, PELI1, NPY, SCAF11, ZNF763, PHYH, GDI1, PRPF40A, RASA1, SGK1, RBM25, DENND3, RANBP3, ANXA7, CORO7, MLX, PHF20L1, ISG20L2, UBE2D3, TRAM2, NDUFB10, GRAMD1A, DDX39B, MTM1, CEP85L, CDK13, USO1, ECHDC2, LCLAT1, ACAA1, SEC24C, UBAC1, SEC31A, DPY19L2, PCSK7, MAP3K12, PREX2, DVL2, XIRP1, ZKSCAN5, SMG1, RGMB, CBLB, HSPA4, HNRNPA2B1, GNAS, OSBP, FGF5, CNOT6L, CD58, PPP3CC, GFM1, ZC3H11D, RUNDC1, ZNF638, VRK3, DDX3X, HOXB7, KLF2, TLN1, PRKAR2A, LMBRD1, FSIP2, JOSD1, CHPT1, MPC1, IQCK, TTC39C, HNRNPL, CMPK1, EPB41L2, KLHL5, NHLRC3, GNAI2, ABHD2, BLOC1S2, GLE1, PCBP2, TMEM212, PAXBP1, GOLIM4, RBM17, KTN1, NF1, PALM2AKAP2, DOCK4, SLC39A11, MTIF3, HDDC2, VASP, CDKN2AIP, TMEM128, COX7B, URB2, DAAM1, PSMD4, TRIM22, MAFG, AK1, PLEKHH3, LARP7, TCEAL1, SNRNP48, NACA, ARHGAP27, ZMAT3, HIPK3, SHOC1, MFSD11, ITPR1, ZCRB1, PHF21A, ZC3H4, TTC3, GIMAP7, SHISA4, TNNT3, PAG1, PCBP1, FAN1, SBF2, PLPP1, LYPLAL1, TRAK1, GLRX, FAM133B, KPNA6, KCTD2, HGS, ASH1L, SHANK3, CREBZF, RASEF, ADGRG6, RAPGEF4, AHI1, RHOA, B4GALT1, NEDD4, GCLC, PAQR3, PXDN, ZDHHC21, TRMT10A, METAP1, GKAP1, TRPT1, TOGARAM1, RABGEF1, PTMA, SLC25A4, CUL9, SREK1, VEZF1, CASP9, FBXO11, HMCN1, ACBD5, LCOR, CHSY1, PLA2G12A, FPGT-TNNI3K, USP9X, KLC1, CAV2, ATXN1, FYRD1, STK24, ELP2, CX3CL1, HSPB8, CPEB4, GAS6, PDE4DIP, PPP6R3, YIPF6, TBC1D30, MRPS5, IFIH1, SMCO4, CPD, RAP1A, SPC25, ARHGEF12, ATP6V0B, FBLIM1, SMIM30, SLC35F1, CHEK2, KLHL3, ACSL3, CMYA5, LSG1, KLF6, NUDT4, PIDD1, DIP2B, AKT2, YTHDC1, NUP153, PLXNC1, EMP2, MICOS10, CHURC1, UNC45B, PHF12, PDLIM5, CDC42BPA, AHCYL1, PCLAF, SMIM5, STAG2, ATP5MJ, BRD2, APOLD1, EGLN2, ENG, GYS1, ABRAXAS1, PHF10, CZIB, RASSF5, LTBR, RYR2, RBMXL1, AKAP9, SRSF11, MARK3, PDE1C, FBXO9, SLC16A7, PPARGC1A, SYT2, PACRGL, HSP90AA1, RSRC2, LCAT, MUSTN1, FNDC5, PNPT1, ADGRL3, MSH6, COPS7B, ITGB1, PRMT2, BAZ2A, CIRSR, EXOC5, IMMT, TSPAN32, HSPA1A, EDN1, DERL1, C10orf88, SLC11A1, AKAP6, NDUFS2, LIMS2, DYRK1A, RPP30, GPATCH2, TAF1, SLC30A7, TJP1, NUDC, XPNPEP3, ZNF543, CUX1, ZNF281, TACC1, SLC25A36, STX5, CDC123, SRSF10, UNK, RICTOR, WTAP, CAMK2D, AGPS, ZNF559, LRMDA, KIAA0319L, CBR4, KDM4B, MYOZ2, PNISR, SHROOM4, FBXL12, METTL17, MDM4, TWF2, PCDHGB6, EXOSC7, DDX11, FGFR1, ATG4B, ROBO3, STK38L, NAV2, ZMYM2, NUP155, STAB1, SUMO1, UBN1, PDLIM3, RSRP1, ANXA11, SYCP3, FZD6, FOXJ3, FRMPD1, RPS21, LDLR, LRCH3, MEX3C, SPIRE2, LPP, BTNL9, YY1AP1, THOC1, OPHN1, CAMTA1, PRRC2B, ARL6IP4, PPIE, VEGFA, E2F8, RIDA, HECA, PHB2, POPDC2, DMD, CSAD, OFD1, PNPLA8, STK35, SCOC, HMGN3

Column: 41467_2017_319_MOESM8_ESM.xlsx-Healthy_2_module-Unnamed_1
Caption: DCM compared to controls (Fig. 3a–f). Gene Ontology analysis for gene modules (Supplementary Data **7**)  Dataset 7
Genes (1107): SFXN5, PDAP1, ANKRD36, RIT1, COQ8A, TLN2, VEGFB, PKP4, DDX56, SETD2, S100A8, MIDEAS, RPL9, NCOA1, NKAPD1, BLVRB, PTGIR, SREK1IP1, ATF7IP, BGN, SLC4A5, RTN4, DLC1, KDM5A, IPO11, CREM, RC3H1, ACAT1, CFAP300, ATP6V0A1, TECRL, TNFAIP6, RPS15A, SAA1, MYBPC3, MTHFR, RNF7, BAHD1, DDX19B, ATAD5, TLE2, RAB13, ACSL6, ADO, NISCH, PLS3, ATP5F1B, RAB2B, UFM1, SLC38A6, FANCM, ATCAY, SLFN12, NCBP1, PPP1R12A, EMG1, LAPTM4A, R3HDM4, NKTR, RPL31, XPA, RWDD4, NFKB1, CERS5, NDUFS6, RBM33, PKNOX1, ANKHD1, TPI1, ERH, NOP56, CAVIN1, PHYHD1, CHI3L2, METAP2, ADAMTSL3, CHN1, HGSNAT, TTC14, ATP2C1, PDIA6, RSL1D1, GIT1, HES7, SKP1, IGFBP7, LOXL3, ANKRD36C, PARD3, CCPG1, DLG2, DCAF11, KLF15, PTMS, UBE2B, PGRMC2, AKR1A1, ZNF234, CNTRL, STAT3, DDX27, COL15A1, CPSF1, GPR183, GPATCH2L, DNAJC3, RPLP0, BTBD3, PCOLCE, ZNF595, RPP38, SPIB, NBPF10, KMT5B, U2AF1, RPL23, CEBPZ, SFPQ, MVD, RPL21, DYNC2I1, ANKRD42, SYNPO2, MAP3K6, OXLD1, FAM234A, COX5B, FRMD8, CNN3, ENTPD1, APOL6, PRELID3B, PTGES2, DHX29, LGMN, PPP1R10, CKM, EIF2B1, ST6GALNAC6, LMBR1L, RNASE1, TTC9C, SELE, CNIH1, JADE1, KMT2E, RFTN1, PRRC2C, SRP54, UQCR10, KREMEN1, PRDX4, ARL13B, ZNF680, TCEAL4, RPL15, ABCC5, CRY1, RIOK1, CCDC144A, LTBP4, SEC16A, UVRAG, TMT1A, RANGRF, TNS1, NTMT1, EML3, TTN, NDUFA12, MYCBP2, BRWD1, MKNK2, CFL1, RRAD, S100A13, CECR2, MT2A, ARNT, DAPK2, AFF4, TTC39B, GSS, CLTC, BNC2, NAA38, CD276, NOP58, TRIP10, ABCC9, UBE2G2, NAPA, NPFF, ELOB, COPB2, VPS28, TM4SF1, NRP1, EGR2, POLR2F, TYMP, SGCA, RCL1, PTH2R, OR2AG2, TPM3, LTF, EIF5B, SMYD2, TPM2, NCOR1, NDUFV3, BSDC1, RPL7A, TCF25, SUGP2, RPL8, NEMF, ABCA8, FUBP1, PLOD3, NAP1L1, MAPKAPK2, LYPLA1, ARGLU1, HNRNPA1, UGCG, HADHA, HSPH1, ABI3BP, PPP3CA, TCEAL9, ARHGEF10, VLDLR, STOM, CALD1, GP1BB, MYO7A, PLEKHA4, WDPCP, BRD7, ZNF7, ZC3H13, ZC3H7A, DYNC1H1, UBE2I, SDCBP, TAP1, C3, XDH, PSMD12, MIPOL1, SH3BGR, DLG5, SRSF5, ABL2, TOX4, SLC4A3, LAMB2, BCL7A, ZNF227, ITSN2, STYX, COX6C, ADGRG1, ZNF83, IFT88, UPF3B, RBM6, DAZAP1, DARS1, NDUFAB1, PSMC6, HSPB1, BCL2L12, ROBO4, HSPB7, GCH1, DPP7, ATP2A2, NME1-NME2, ZBTB20, AMD1, NDUFB11, CCDC32, STEAP2, HSP90B1, JMJD8, RPS20, HIPK2, CAMK2N1, FAM193B, SNX6, LDHB, RTL8C, RAB21, SCFD2, GNA11, NDRG4, PDCD2, TADA3, TIMP2, PPP2R2D, CELF2, CYCS, ITM2A, CERT1, PRNP, ABLIM2, TMEM41A, RPL36A, LDB3, LRP11, RTRAF, SBNO1, OTUD5, SGSM2, A2M, ALDOA, PPP1R3A, BAZ2B, CMIP, DPYSL3, ADSL, SRRM1, SRGN, DNMBP, IGF2R, MRPL34, SACS, ZNF429, PARVA, SON, NEK3, YTHDF3, PGBD1, SLC2A4RG, GOLGB1, ATXN2, SHQ1, LPCAT3, SRRM2, AKIRIN1, TERF1, ADAMTS9, IGDCC4, CST3, MYO5A, SUPV3L1, ZC3H12C, EI24, HNRNPA3, DDX39A, WDR33, MEF2D, RIMKLA, UBQLN2, MROH7, PXN, PTCD3, MAB21L3, SVEP1, B4GALT5, IQGAP1, DMPK, RPL17, PTP4A2, BCL6, S1PR3, MYSM1, ECPAS, FBXO32, GTF2I, ATXN7L3B, LUC7L3, STAP2, NXF1, METTL8, CBFA2T2, PLAUR, CKMT2, HEBP1, FNBP4, AP2M1, CCND2, EFTUD2, MYL12B, AHCY, BAZ1A, ABHD12B, NPLOC4, RPS12, CCDC93, IRF2, AQP1, ACSL4, PLAAT3, SNX32, PAPPA, SVIL, GOLGA6L9, ARHGAP23, DLL1, MYH7B, NAE1, ITPR2, GTF3C3, CDC27, RFC1, PDZD11, U2SURP, CC2D2A, GGN, KIAA0930, IFNGR1, MPHOSPH6, CMKLR1, RBM41, ANO5, ADAMTS4, CDC73, CNOT10, CTSL, MIPEP, RASSF1, TAF8, CSNK2A2, SCAMP1, NDUFV2, ZBTB35, CHCHD10, ZNF800, PHF19, MALSU1, CTNNB1, LAPTM4B, PEX26, SOX8, NAMPT, CSTB, NPAS2, XKR9, HLA-F, LAMC1, SPIDR, APLP2, CREBBP, LGALS3, PALMD, USP32, FAU, PSAP, TATDN1, SLC66A2, PPHLN1, PSMB1, QSER1, WWP1, SATB1, ANKRD10, SYTL4, ATF1, TRIM5, DAP, PABIR3, SEC24B, TLNRD1, RPN2, RHOQ, UBQLN4, NEK11, CUL1, KIF21A, TIMM44, CDK17, CDC42EP3, AKAP1, ATP5MF, ATP5MK, IL33, RUNX1T1, FTL, SLC20A1, COQ10B, APRT, OAZ1, PRP4K, ZFR, SYNPO2L, ID2, TANGO2, SARAF, GSDMD, SLC46A3, FADS3, SOD1, CLSTN1, SDAD1, PHF11, GBE1, IFI44, KIF1C, WDR19, PNRC1, RSBN1L, FNDC11, TAF3, NTRK2, TRIB2, OBSL1, COXFA4, DNAH3, STAU1, ETHE1, MMP24, ZNF335, TENT5A, PDE9A, ARMC6, ANKRD12, NSFL1C, GABARAPL1, SERPING1, NUP205, NME1, ST3GAL1, IRF1, POLD2, TSPAN13, SLC37A3, SAT1, ABCF1, HSP90AB1, TIMP1, TNFSF14, ZFTA, CDC37, RPL22, SCP2, MGLL, PTPN12, RBPMS, ZNF830, NR1I3, GNAQ, PICALM, NCOA4, EVL, ZNF32, TGFB1I1, AIMP1, UGGT1, AMOTL1, SMCHD1, MS4A7, IFI16, RETREG1, CFAP97, TUBA1B, ILF3, FMO2, SELENOK, MGAT1, RAC1, TXN, MYOM1, AAK1, NPTN, SHC2, HSF1, LYPLA2, PKIG, EIF4A1, GPS2, C1QTNF1, CYSTM1, CD209, TAAR5, CLDN15, FOSL2, FLI1, TMEM181, TMEM45A, ARID1B, UBE2M, INO80D, TMBIM4, AKTIP, SHC1, ITGA1, TRIM24, ZNF692, RACK1, NFKBIZ, ZNF292, TAF1D, OMA1, AHCTF1, COX6B1, CUL5, CCS, GCC2, SNX2, SELENOS, TRIP11, SIGMAR1, CSNK1G2, DNAJB9, MED27, IER2, RBBP6, TMTC4, TANC1, PNN, INAFM1, TINAGL1, OBSCN, ZNF395, VEGFD, SLC25A37, PTX3, COMMD6, XPO7, TFIP11, HSPG2, RBMS3, CLIP1, SMARCA4, HYCC1, IGFBP6, CCL11, PGM1, HYOU1, PRR4, NINJ1, SP140L, UBR1, OSGEP, ZBED6, TARS1, RDH13, GSN, ARL5B, SRP19, RGS2, EPN2, GINM1, TIPE2, SQSTM1, G3BP2, SEC23A, LPIN1, GM2A, TMEM50B, PHF5A, RPL38, MEIS2, DDX24, DNAJC1, SCHIP1, APOL2, PDLIM1, WDR6, N4BP2L2, COX19, HBEGF, PABPN1, SPOCK1, PHIP, CYB5A, KPNB1, RAD21, TWIST1, RIC3, BDP1, EIF4G1, PLK2, B3GNT5, CFLAR, UBR5, SP110, GAS7, TAGLN2, SPEF2, PSMD8, NFIL3, TMA7, STARD4, DDX17, PTP4A1, PLXDC1, C5orf24, CARHSP1, CRYZL1, EMP1, GAS2, RARRES2, PPP2CB, URM1, MAP3K5, FERRY3, GPX4, RPS3, ITGAV, ZNF264, CALR, NREP, CC2D1A, TBX19, HES2, TOMM40, ASPH, ARPC1A, EPB41L4A, ST7L, MGA, ACSS1, BMERB1, ZNF714, MPHOSPH8, ELL, VPS11, ATP5PB, USP4, ZNF502, N4BP2L1, TBC1D8B, ABHD16A, TAPBP, RAD18, ANKH, NEURL2, C1S, SUGT1, CSNK1A1, LMAN2, TMPRSS2, SPRY1, MOB1B, POLDIP3, ZSCAN25, TMEM223, SMG5, PALLD, ASXL1, FASTKD2, ENTPD6, UPP1, NLRP2, SNX25, MYCT1, CEP41, SELENOW, DMTF1, HSPA1B, SLC35A1, SERPINH1, GOLGA2, ARHGAP26, KCNJ14, UTP14C, NSRP1, UBE2E3, SSH1, EIF2S2, TRIM63, RPS27A, IDH3G, BHMT2, MLLT6, PRPF4, MTA1, SAFB2, ARHGAP21, ATAD2, PYGL, WDR11, GYG1, APAF1, UTRN, BLTP2, IGF2, MYH6, RND3, ADHFE1, MYL6, LIMS1, GDF15, ATP13A2, TRIM28, EEA1, PDE12, CBFB, BLOC1S6, ZDHHC5, HELZ, NEGR1, ANAPC1, PAIP1, MPZL1, REEP5, DDX23, SRSF3, FOXO3, COL6A3, CXCL12, STEAP4, VPS13C, SCARA5, TUBA1C, SPTSSA, OR51E2, DUSP22, BMP4, MYCBP, NPHP1, SLK, ID3, DPYSL2, VMP1, TUBB4B, CFD, MTDH, VKORC1L1, RBMS1, CDC42, COX14, ASAP2, AOPEP, NMT1, MRPL9, SMURF2, CASP4, HELZ2, THBS1, RSF1, RUFY2, ATP5MC1, OCIAD1, MINDY2, MBD1, GLG1, BCL2L2-PABPN1, RNASE4, NME3, KANK2, OR13D1, TOM1L2, ZNF568, B2M, RBM39, PPP2R5C, ANKRD17, CCL2, VCF1, PLEKHJ1, DTNA, PILRB, STX2, KIAA1328, ING4, ANTXR1, ARID2, WASF3, SDHB, SERF2, USP37, HSPA9, DRAM1, DES, SREBF1, ESYT2, PAGR1, CASP8AP2, ARF1, FAM177A1, RHOBTB3, PIBF1, ATG12, PACSIN2, SLC19A2, CFI, ACSL1, HSPD1, MAGI3, MCAM, SF3B2, CNPY2, DOCK7, GOLM1, RNPS1, TNFRSF1A, PPRC1, UROD, PRKAA2, SOD3, MTRFR, SH2B3, ABCB6, FCHO2, TMEM243, VCAN, SLC37A1, AFMID, CLIC4, SELENOP, ARMC10, YME1L1, RAB12, CYP24A1, POLR2J3, EPB41L5, ELOVL5, RBFA, SMAD1, SH3RF2, RAD50, RB1CC1, RUFY3, NGDN, LIPE, TMOD3, GPBP1L1, SNF8, CEACAM19, SLC3A2, ARF3, TBC1D9, REV1, NOL8, PHLDB2, PSMA3, SLC25A28, RARS1, ARID5B, HM13, RAB2A, METTL25B, CHIC2, RAB3GAP2, COL4A1, BPTF, CYC1, NT5C2, CYP1B1, APP, TNXB, PEX3, SSR2, LAMTOR3, WARS1, MARF1, NUCB1, CTSS, EDF1, PNRC2, PLIN5, MORF4L1, DIXDC1, CNDP2, RHBDF2, PTN, CCDC146, FBXO3, SENP8, KIRREL1, ZNF207, ZNF24, ARHGAP10, CALU, PDGFRA, DND1, MYBBP1A, TAF6, CCDC25, PARP14, TGM2, SOD2, EIF1AD, PCF11, C11orf96, DNAJB6, RDH10, VPS53, ISCU, SNAPC5, IL32, TAF2, ATP5ME, COL5A1, USB1, CRISPLD2, RPL7L1, ARID5A, BRD10, EFEMP1, SLC4A7, TAMALIN, UPF1, CEP290, CEMIP2, COLEC12, SLA2, CNTLN, YY1, RCCD1, NPDC1, ADAR, HOOK3, MGP, MIER1, VCL, DELE1, YEATS2, SHPRH, CCT2, P4HA1, LRTOMT, NIT1, SRSF2, C2CD2, RRBP1, EHBP1, TAX1BP3, MAP3K11, LPAR6, SERBP1, RBM28, ADCY4, PEBP1, MYO1F, MAGI1, SPP2, DDX5, ARFGAP2, DNAJC25-GNG10, PSMB4, ASB7, KLHDC2, OST4, EMILIN3, EIF4E, TM2D3, NDUFB3, PSME4, CPNE1, PPP1R3C, RPN1, IFITM1, PFKFB2, RNF212, PSMC5, CCAR1, GMPPA, TOR1AIP2, DPY30, TRIOBP, KCNMB3, IFITM2, PPFIBP1, VDAC1, NFYB, RASGRP3, ABCB8, UPF2, COX7C, RAB5IF, SLC30A9, UQCRC1, MATR3, RBMX, NOLC1, POGLUT3, LILRB5, EBPL, TNRC6B, COL12A1, NOP2, S100A10, MDH1, PFDN5, SRL, TNNT2, PDZK1, CARD6, PCGF2, ACKR3, TSEN2, METTL21A, TMSB4X, YARS1, SERPINE2, TGFBR2, ST6GALNAC4, TMCO1, AP2A1, PPA1, KDELR3, DTNB, ZRANB2, TMEM182, TRUB2, WSB1, KAT6A, SRP14, ATP8B1, CEBPD

Column: 41467_2017_319_MOESM8_ESM.xlsx-DIsease_1_module-Unnamed_1
Caption: DCM compared to controls (Fig. 3a–f). Gene Ontology analysis for gene modules (Supplementary Data **7**)  Dataset 7
Genes (139): RGS11, FBLN5, TULP4, CYBRD1, CWF19L2, C2CD2L, MRC2, MSRB2, TSC1, NPC1, TPD52L2, MFAP5, PPIA, SSH2, COL1A2, SPAG9, PDCD5, PUM3, NFATC4, NOL10, RBM3, ABCA5, PEX11B, ZSCAN18, ZNF347, ACTA1, SAAL1, ZC3H14, RWDD1, TSC22D3, EIF4G2, VPS9D1, PABPC1, COL8A1, LENG9, PGGHG, TMEM123, CIRBP, KDELR1, ZMAT2, FXYD5, RPL13A, CHUK, RSRC1, VPS36, MCRIP1, PCYOX1, SLC35B3, CCN2, EBF1, ENTPD4, RNF115, COPS6, KDM3A, CCM2, ASS1, POGZ, ACAD10, NPIPA1, RPL10A, SLC35E2B, ZFP36, PLA2G2A, IL11RA, PSEN1, RABEP1, VTI1B, TUBB, SUN1, PRCP, AKAP12, DNAJB11, PPID, GPNMB, CCDC80, MRPS27, NPPA, ADAMTS2, ADD3, TM9SF3, ACTC1, ACAD11, RASSF4, AZIN1, MPDU1, NASP, KRTCAP2, CBX6, YPEL3, INTS14, TXNIP, GALNT2, BTG2, RMC1, PNKP, PFN2, LAMB1, CGRRF1, TTLL3, TIPARP, GLUL, ZFYVE16, MANBAL, ADNP, HMGB1, PPP2R3A, NCOR2, TRIO, NPRL3, ATP5PF, ZNF25, MYL4, CORIN, EGR1, IFITM3, COQ4, RPL27A, POLR1C, NNT, ELN, ASNSD1, PLA2G5, ICE2, TTC27, DGKD, KIAA1217, IBTK, CDH19, RPL35A, PSMD11, FAM168B, EFHC1, UBE3A, NDUFA5, ITGB1BP1, KDELR2, PSME2, BIRC6, NUB1

Column: 41467_2017_319_MOESM8_ESM.xlsx-Disease_2_module-Unnamed_1
Caption: DCM compared to controls (Fig. 3a–f). Gene Ontology analysis for gene modules (Supplementary Data **7**)  Dataset 7
Genes (10): TFPI, RFXAP, TBL1XR1, GUCY1A1, NSMCE4A, DCUN1D5, TRIM13, FRMD4A, PCGF3, NPPB
